Paper: PMC3601181
Source: Rummagene, which extracts columns of genes from supplementary tables. Genes are given as human symbols even where the study used another organism, and not in the table's order.

Column: onci-2-e23138.nxml--Control
Caption: total CD3+ T cells and for CD4+ and CD8+ T-cell subsets are summarized in **Table 2**  Table 2. Expression of chemokine receptors by CD3+, CD4+ and CD8+ lymphocytes from healthy controls and MDS patientsMedianCCR2CCR3CCR4CCR5CCR6CCR7CXCR3CXCR4CX3CR1
Genes (9): CCR2 CCR3 CCR4 CCR5 CCR6 CCR7 CX3CR1 CXCR3 CXCR4
